Paper: PMC6885047
Source: Rummagene, which extracts columns of genes from supplementary tables. Genes are given as human symbols even where the study used another organism, and not in the table's order.

Column: 41438_2019_214_MOESM2_ESM.xlsx-PhenDataAndOri-Unnamed_7
Caption: phenotypic raw data and assigned clustering can be found in Supplemental Tables ST1 and **ST2**  Supplementary Table ST2 Clustering of phenotypic data
Genes (7): KRT1, KRT10, KRT3, KRT4, KRT5, KRT7, KRT9
